Paper: PMC9636408 (part 2 of 3)
Gene lists read by software from the paper's tables and supplementary files (Rummagene). Names were converted to human gene symbols, whatever the organism studied; row order is not kept.

Column: 41467_2022_34395_MOESM2_ESM.xlsx-supplementary_data_4-Unnamed_45
Caption: profile the TME landscape of solid cancers, we compiled a single-cell transcriptional atlas in **1**  Supplementary Data 1-10
Genes (31): AMY2A, ANXA4, ATP1A1, ATP1B1, CELA3A, CELA3B, CFTR, CLDN10, CLPS, CPA1, CTRB1, CTRB2, CTRC, DEFB1, FXYD2, GATM, GMNN, GP2, INS, MMP7, MT1F, PCSK1N, PLA2G1B, PNLIP, PRSS1, SCTR, SLC4A4, SLC7A5, SORBS2, SYCN, TTR

Column: 41467_2022_34395_MOESM2_ESM.xlsx-supplementary_data_4-Unnamed_48; 41467_2022_34395_MOESM2_ESM.xlsx-supplementary_data_4-Unnamed_60
Caption: profile the TME landscape of solid cancers, we compiled a single-cell transcriptional atlas in **1**  Supplementary Data 1-10
Genes (29): CELA3A, CELA3B, CLPS, CPA1, CPA2, CPB1, CTRB1, CTRB2, CTRC, CUZD1, FGL1, GP2, HAMP, MT1E, MT1G, MT1M, OLFM4, PLA2G1B, PNLIP, PNLIPRP1, PRSS1, PRSS2, PRSS3, REG1A, REG1B, REG3A, REG3G, SERPINA3, SPINK1

Column: 41467_2022_34395_MOESM2_ESM.xlsx-supplementary_data_4-Unnamed_51
Caption: profile the TME landscape of solid cancers, we compiled a single-cell transcriptional atlas in **1**  Supplementary Data 1-10
Genes (28): ALDOA, AZGP1, CD59, COPB2, FAIM, FBXO32, FOLR1, HLA-B, KRT14, KRT15, KRT23, LCN2, MFGE8, MGP, MIA, MRAS, MYLK, RARRES1, S100A1, S100B, SAA1, SAA2, SCGB2A2, SCRG1, SFRP1, SLPI, TAGLN, TPM2

Column: 41467_2022_34395_MOESM2_ESM.xlsx-supplementary_data_4-Unnamed_54
Caption: profile the TME landscape of solid cancers, we compiled a single-cell transcriptional atlas in **1**  Supplementary Data 1-10
Genes (30): CELA3A, CELA3B, CLPS, CPA1, CPA2, CPB1, CTRB1, CTRB2, CTRC, CUZD1, FGL1, GP2, HAMP, INS, MT1E, MT1G, MT1M, OLFM4, PLA2G1B, PNLIP, PNLIPRP1, PRSS1, PRSS2, PRSS3, REG1A, REG1B, REG3A, REG3G, SERPINA3, SPINK1

Column: 41467_2022_34395_MOESM2_ESM.xlsx-supplementary_data_4-Unnamed_57
Caption: profile the TME landscape of solid cancers, we compiled a single-cell transcriptional atlas in **1**  Supplementary Data 1-10
Genes (27): AGR2, AZGP1, CHIA, CLDN18, CXCL17, CYSTM1, ERP29, GKN1, HNRNPH1, JTB, LIPF, MT-ATP6, MT-CYB, MT-ND2, MT-ND3, MT1E, MT1G, MUC1, MUC6, NBPF12, PDIA2, PGA3, PGA5, PGC, PSCA, TLE5, TMT1A

Column: 41467_2022_34395_MOESM2_ESM.xlsx-supplementary_data_4-Unnamed_63
Caption: profile the TME landscape of solid cancers, we compiled a single-cell transcriptional atlas in **1**  Supplementary Data 1-10
Genes (30): AMBP, ANXA4, ATP1A1, ATP1B1, CCN2, CCND1, CFTR, CLDN1, CLDN10, CLPS, CLU, COL18A1, DEFB1, FGFR3, FXYD2, GATM, GMNN, INS, KCNJ16, KIF12, MT1F, MUC6, NTRK2, SCTR, SFRP5, SLC3A1, SLC4A4, SORBS2, SOX9, ZBTB20

Column: 41467_2022_34395_MOESM2_ESM.xlsx-supplementary_data_4-Unnamed_66
Caption: profile the TME landscape of solid cancers, we compiled a single-cell transcriptional atlas in **1**  Supplementary Data 1-10
Genes (29): ADIRF, AGER, ANXA3, AQP4, C19orf33, CAV1, CAV2, CD55, CEACAM6, CLDN18, CLIC3, CLIC5, CYP4B1, EMP2, FOLR1, GPRC5A, HOPX, KRT7, LMO7, MYL9, RAB11FIP1, RNASE1, RTKN2, S100A10, SCEL, SFTA2, SLC39A8, TNNC1, TSPAN13

Column: 41467_2022_34395_MOESM2_ESM.xlsx-supplementary_data_6-Supplementary_data_file_6_Differentially_expressed_genes_between_CAFs_and_NFs
Caption: profile the TME landscape of solid cancers, we compiled a single-cell transcriptional atlas in **1**  Supplementary Data 1-10
Genes (582): ABI2, ACTA2, ACTB, ACTG1, ACTN1, ACTN4, ADAR, ADIRF, AEBP1, AKAP13, AKAP9, ALKBH7, ANKRD11, ANTXR1, ANXA11, ANXA6, AOPEP, AP2M1, APOE, ARF5, ARGLU1, ARHGDIA, ARHGDIB, ARID4B, ARID5B, ARL5A, ARL6IP4, ARPC1A, ARPC1B, ARPC2, ARPC4, ARPC5, ASH1L, ASPN, ATP5F1B, ATP5F1C, ATP5F1D, ATP5F1E, ATP5IF1, ATP5MC2, ATP5MC3, ATP5ME, ATP5MF, ATP5MG, ATP5MJ, ATP5MK, ATP5PD, ATP5PF, ATP5PO, ATRX, AURKAIP1, AXL, BAD, BAX, BBLN, BBX, BCL7C, BEX3, BGN, BPTF, BRD4, BRI3, BSG, C11orf96, C12orf57, C12orf75, C19orf53, C1QTNF1, C5orf24, CALD1, CALM1, CALR, CALU, CAMK2N1, CAMLG, CAP1, CAPZB, CAV1, CAV2, CAVIN1, CAVIN3, CBX6, CCDC107, CCDC85B, CCN2, CCND1, CCNI, CCPG1, CD151, CD248, CD81, CD9, CDC42, CDC42EP1, CDH11, CEBPB, CEBPD, CERCAM, CHCHD10, CHD4, CHD9, CHLSN, CHMP4A, CHMP4B, CHPF, CHURC1, CIRBP, CKAP4, CLEC11A, CLTB, CMPK1, CNN2, CNN3, COL12A1, COL14A1, COL16A1, COL18A1, COL1A1, COL1A2, COL3A1, COL4A1, COL4A2, COL5A1, COL5A2, COL6A1, COL6A2, COL6A3, COL8A1, COPS6, COPS9, CORO1B, COX7A1, COXFA4L2, CPE, CRIP1, CRIP2, CRISPLD2, CSNK1A1, CSRP1, CSRP2, CTDSP2, CTHRC1, CTNNB1, CTSZ, CTTN, CYB5R3, CYBA, CYC1, DCTN2, DDAH2, DDR2, DDX17, DDX46, DEK, DHX36, DKK3, DLC1, DPP7, DPYSL3, DRAP1, DST, DSTN, DUT, DYNC1H1, DYNC1I2, DYNC1LI2, DYNLL1, EBF1, EDF1, EEF1A1, EEF1D, EEF2, EFEMP2, EHD2, EI24, EID1, EIF2S3, EIF3F, EIF3G, EIF3L, EIF4A1, EIF4G1, ELN, ELOB, EMC10, EMILIN1, ENAH, EPAS1, EPS8, ERH, ERLEC1, FAAP20, FABP5, FAM114A1, FAM133B, FAM3C, FAM50A, FAP, FBLIM1, FBXO32, FILIP1L, FIS1, FKBP10, FKBP5, FKBP8, FLNA, FN1, FOXP1, FRZB, FUS, FXYD1, GABARAP, GADD45GIP1, GAS6, GCC2, GCSH, GGT5, GLG1, GNAI2, GNB2, GOLGA2, GOLGA4, GOLGB1, GOLIM4, GTF2I, GTF3A, GUK1, H1-10, H2AJ, H3-3A, H4C3, HCFC1R1, HDLBP, HEBP2, HES4, HLA-A, HLA-B, HLA-C, HMG20B, HMGB1, HMGN1, HMGN2, HNRNPA3, HNRNPM, HOPX, HSPB1, HSPG2, HTRA1, ID3, IDS, IFI27, IFI6, IGFBP2, IGFBP4, IGFBP5, IGFBP7, IL32, ILK, INAFM1, INHBA, ISCU, ISG15, ISLR, ISYNA1, ITGA1, ITGB1, ITGB5, ITM2C, JAG1, JAK1, JOSD2, JTB, JUN, KANK2, KHDRBS1, KIF5B, KMT2E, KRTCAP2, KTN1, LAMB2, LAMP1, LBH, LGALS1, LGALS3BP, LHFPL6, LIMS1, LMAN1, LMNA, LOXL1, LPP, LRP10, LTBP1, LTBP3, MACROH2A1, MAF1, MAP1B, MAP1LC3A, MAP4, MARCKS, MCAM, MEF2C, MFAP2, MFGE8, MICOS10, MICOS13, MIDN, MIER1, MLEC, MMP11, MMP14, MMP2, MPG, MPHOSPH8, MPRIP, MRC2, MRPL34, MRPL41, MRPL55, MRPS34, MSRB2, MSRB3, MT-ND3, MTDH, MTHFD2, MVP, MXRA5, MXRA8, MYADM, MYH11, MYH9, MYL6, MYL9, MYLK, MYO1B, MYO1C, MZT2A, MZT2B, N4BP2L2, NAA10, NAP1L1, NBEAL1, NBL1, NCOR1, NDN, NDRG2, NDUFA13, NDUFAF3, NDUFB10, NDUFB7, NDUFS6, NDUFS7, NDUFS8, NDUFV2, NENF, NEXN, NFIB, NFIC, NICOL1, NKTR, NME3, NME4, NOP53, NOTCH3, NR2F2, NREP, NT5C, NUCKS1, NUDT4, OAZ2, ODF2L, OSBPL8, P4HB, PABPN1, PAIP1, PALLD, PBX1, PCBP2, PCM1, PCOLCE, PCSK7, PDAP1, PDGFRB, PDK4, PDLIM1, PDLIM2, PDLIM3, PDLIM5, PDLIM7, PEBP1, PFN1, PGAM1, PGLS, PHACTR2, PHF14, PHLDA1, PHLDA2, PHLDA3, PHLDB1, PHPT1, PIN1, PKIG, PKM, PLAC9, PLEC, PLS3, PLXDC2, PMEPA1, PNISR, POLR2F, POSTN, PPDPF, PPFIBP1, PPIC, PPIG, PPP1CB, PPP1R12A, PPP1R14A, PPP4C, PRELID1, PRMT2, PRRC2C, PRRX1, PRSS23, PSIP1, PSMA2, PSMC1, PSMC3, PTEN, PTMA, PTMS, PTN, PXDN, RAB13, RAB2A, RAB31, RAB34, RABAC1, RAC1, RAD23A, RALBP1, RALY, RANBP1, RBM25, RBM3, RBMS3, RBPMS, RCN2, REEP3, RGS16, RGS5, RHOB, RNASEH2C, RNF213, RNH1, ROCK1, RPL13, RPL17, RPL28, RPL41, RPS19BP1, RPS2, RPS28, RPS4X, RRAS, RRBP1, RSF1, RSU1, RTF1, RTRAF, SCAND1, SDF4, SEC31A, SELENOF, SELENOK, SELENOM, SELENOS, SELENOW, SEM1, SET, SF3B2, SFRP2, SFRP4, SH3BGRL, SH3PXD2A, SIVA1, SLC25A6, SLC44A1, SMARCB1, SMOC2, SMTN, SNF8, SNRNP70, SNX3, SNX6, SOD3, SORBS3, SPARC, SPARCL1, SPATS2L, SPON2, SRRM1, SRRM2, SRSF4, SRSF9, SSNA1, SSPN, SSU72, STUB1, SULF1, SUMO2, SVIL, SYNPO2, TACC1, TAGLN, TAPBP, TAX1BP3, TBL1XR1, TCEA1, TCF25, TCF4, TERF2IP, TGFB1I1, TGFBI, THBS2, THOC2, THRAP3, THY1, TIMP3, TINAGL1, TLN1, TMED2, TMEM160, TMEM165, TMEM204, TMEM47, TNFRSF1A, TNRC6B, TNS1, TPM1, TPM2, TPM4, TPPP3, TPR, TRAPPC1, TRIR, TSC22D1, TSHZ2, TSPAN4, TSPO, TTC3, TUBA1A, TUBA1B, TUBB, TUFM, TYMP, UACA, UBA2, UBE2E2, UBXN1, UBXN4, USP22, UTRN, VAMP2, VCAN, VCL, VGLL4, VIM, VMP1, VPS28, WASF2, WDR1, YBX1, YBX3, YIF1A, YWHAH, ZBTB20, ZBTB38, ZC3H13, ZEB1, ZFHX3, ZNF428, ZNHIT1

Column: 41467_2022_34395_MOESM2_ESM.xlsx-supplementary_data_6-Unnamed_8
Caption: profile the TME landscape of solid cancers, we compiled a single-cell transcriptional atlas in **1**  Supplementary Data 1-10
Genes (309): A2M, ADH1B, ALDOA, AMD1, ANXA1, ANXA2, ANXA5, APOD, ARF4, ARL6IP1, ATP1B3, ATP5F1B, ATP5F1C, ATP5F1E, ATP5MC2, ATP5MC3, ATP5ME, ATP5MF, ATP5MG, ATP5MJ, ATP5MK, ATP5PD, ATP5PF, ATP5PO, ATP6V0E1, B2M, BEX3, BTG3, C14orf119, C1R, C3, C7, CACYBP, CCL2, CCNL1, CCT4, CD44, CD55, CD59, CD74, CDKN1A, CFD, CFH, CHMP1B, CLDND1, CLEC2B, CLK1, CLU, CNBP, CNIH1, CNIH4, COMMD6, COPS8, COPS9, COX6C, COX7A2, COX7B, COX7C, COXFA4, CREG1, CREM, CRYAB, CTSB, CTSC, CTSL, CXCL12, CXCL2, CXCL8, CYB5A, CYBRD1, CYCS, DAD1, DBI, DCN, DNAJA1, DNAJB1, DPM1, DUSP1, EEF1B2, EFEMP1, EIF1, EIF1B, EIF3M, EIF4A3, ELOB, ELOC, EMP1, EMP3, ERRFI1, FBLN5, FGF7, FKBP11, FKBP7, FOS, FTH1, FTL, GADD45A, GEM, GLRX, GLUL, GNG5, GPNMB, GPX3, GSTM3, GSTO1, H2AZ1, H3-3B, HES1, HIGD1A, HLA-DRA, HLA-E, HNRNPA2B1, HNRNPC, HNRNPH3, HSBP1, HSP90AA1, HSP90AB1, HSPA1A, HSPA1B, HSPA5, HSPA8, HSPA9, HSPB6, HSPD1, HSPE1, HSPH1, ID2, IER3, IFITM2, IFITM3, IFNGR1, IL1R1, IL6ST, ILF2, KLF10, LAMP2, LAMTOR5, LAPTM4A, LDHA, LDHB, LGALS3, LSM3, MAGOH, MAP1LC3B, MAPRE1, MAT2A, MCFD2, MCL1, MFAP4, MGP, MGST1, MORF4L2, MRPL18, MRPL33, MT-ATP6, MT-ND4, MT-ND4L, MT-ND5, MT1E, MT1X, MT2A, MYC, MYL12B, NAMPT, NDUFA1, NDUFA6, NDUFB1, NDUFB6, NDUFS5, NFKBIA, NFKBIZ, NME1, NOP10, NPC2, NUCB2, NUPR1, OLFML3, OST4, PABPC1, PDCD5, PDGFRA, PEA15, PFDN2, PLA2G2A, PLAT, PLAUR, PLIN2, PLPP3, PLSCR1, PNRC2, POLR2L, POMP, PPIB, PPP1R15A, PPP2CA, PRDX1, PRDX3, PRDX4, PRNP, PSENEN, PTP4A1, RAB1A, RAB7A, RAN, RBIS, RBP1, REEP5, RGS2, RND3, ROMO1, RPL21, RPL22L1, RPL23, RPL24, RPL27, RPL27A, RPL30, RPL31, RPL34, RPL35A, RPL36, RPL36AL, RPL37, RPL38, RPL7, RPS11, RPS13, RPS14, RPS17, RPS18, RPS19, RPS20, RPS21, RPS25, RPS26, RPS27, RPS27A, RPS29, RPS3, RPS4Y1, RPS6, RTRAF, S100A10, S100A13, S100A16, S100A4, SAP18, SAR1A, SAT1, SDCBP, SEC61B, SEC61G, SEC62, SELENOK, SELENOP, SERF2, SERPING1, SF3B6, SFPQ, SGCE, SH3BGRL3, SKP1, SLC2A3, SLC38A2, SLC3A2, SLIRP, SNRPD1, SNRPD2, SNRPE, SNRPF, SNRPG, SNU13, SOCS3, SOD1, SOD2, SPTSSA, SQSTM1, SRPX, SRSF7, SSBP1, SSR4, SUB1, TCP1, TGFBR2, TGIF1, THBS1, TM4SF1, TMA7, TMBIM6, TMEM176B, TMEM258, TMSB10, TNFRSF12A, TUBA1C, TXN, UBB, UBC, UBE2D3, UBL5, UFM1, UGDH, UGP2, UQCRQ, WDR83OS, YPEL5, YWHAG, YWHAZ, ZFAND5, ZFP36

Column: 41467_2022_34395_MOESM2_ESM.xlsx-supplementary_data_7-Supplementary_data_file_7_List_of_EMT_angiogenesis_signature_and_CREB3L1_regulon_genes
Caption: profile the TME landscape of solid cancers, we compiled a single-cell transcriptional atlas in **1**  Supplementary Data 1-10
Genes (200): ABI3BP, ACTA2, ADAM12, ANPEP, APLP1, AREG, BASP1, BDNF, BGN, BMP1, CADM1, CALD1, CALU, CAP2, CAPG, CCN1, CCN2, CD44, CD59, CDH11, CDH2, CDH6, COL11A1, COL12A1, COL16A1, COL1A1, COL1A2, COL3A1, COL4A1, COL4A2, COL5A1, COL5A2, COL5A3, COL6A2, COL6A3, COL7A1, COL8A2, COLGALT1, COMP, COPA, CRLF1, CTHRC1, CXCL1, CXCL12, CXCL6, CXCL8, DAB2, DCN, DKK1, DPYSL3, DST, ECM1, ECM2, EDIL3, EFEMP2, ELN, EMP3, ENO2, FAP, FAS, FBLN1, FBLN2, FBLN5, FBN1, FBN2, FERMT2, FGF2, FLNA, FMOD, FN1, FOXC2, FSTL1, FSTL3, FUCA1, FZD8, GADD45A, GADD45B, GAS1, GEM, GJA1, GLIPR1, GPC1, GPX7, GREM1, HTRA1, ID2, IGFBP2, IGFBP3, IGFBP4, IL15, IL32, IL6, INHBA, ITGA2, ITGA5, ITGAV, ITGB1, ITGB3, ITGB5, JUN, LAMA1, LAMA2, LAMA3, LAMC1, LAMC2, LGALS1, LOX, LOXL1, LOXL2, LRP1, LRRC15, LUM, MAGEE1, MATN2, MATN3, MCM7, MEST, MFAP5, MGP, MMP1, MMP14, MMP2, MMP3, MSX1, MXRA5, MYL9, MYLK, NID2, NNMT, NOTCH2, NT5E, NTM, OXTR, P3H1, PCOLCE, PCOLCE2, PDGFRB, PDLIM4, PFN2, PLAUR, PLOD1, PLOD2, PLOD3, PMEPA1, PMP22, POSTN, PPIB, PRRX1, PRSS2, PTHLH, PTX3, PVR, QSOX1, RGS4, RHOB, SAT1, SCG2, SDC1, SDC4, SERPINE1, SERPINE2, SERPINH1, SFRP1, SFRP4, SGCB, SGCD, SGCG, SLC6A8, SLIT2, SLIT3, SNAI2, SNTB1, SPARC, SPOCK1, SPP1, TAGLN, TFPI2, TGFB1, TGFBI, TGFBR3, TGM2, THBS1, THBS2, THY1, TIMP1, TIMP3, TNC, TNFAIP3, TNFRSF11B, TNFRSF12A, TPM1, TPM2, TPM4, VCAM1, VCAN, VEGFA, VEGFC, VIM, WIPF1, WNT5A

Column: 41467_2022_34395_MOESM2_ESM.xlsx-supplementary_data_7-Unnamed_2
Caption: profile the TME landscape of solid cancers, we compiled a single-cell transcriptional atlas in **1**  Supplementary Data 1-10
Genes (2201): A1BG, AAAS, AAK1, AASDH, ABCB8, ABCC4, ABCF1, ABCF2, ABCF3, ABHD16A, ABHD5, ACADVL, ACBD3, ACBD5, ACBD6, ACO2, ACP6, ACSF3, ACTG1, ACTN4, ACTR1A, ADAM17, ADAMTSL5, ADAT1, ADCK1, ADIRF, ADK, ADNP, ADO, ADORA2B, ADPGK, ADPRS, ADRM1, ADSS2, AEN, AFG3L2, AFMID, AFTPH, AGA, AGBL5, AGL, AGO3, AGPAT2, AHCTF1, AHCY, AHCYL1, AHSA1, AIMP2, AIP, AIRIM, AK2, AKAP1, AKAP11, AKAP9, AKIRIN2, AKR1A1, ALDH18A1, ALDH1L2, ALDOA, ALG1, ALG10, ALG13, ALG14, ALG3, ALG5, ALYREF, AMBRA1, AMN1, AMOTL1, AMPD2, AMZ2, ANAPC13, ANAPC15, ANAPC2, ANAPC5, ANG, ANKFY1, ANKRD17, ANKRD26, ANKRD36, ANKRD37, ANKRD46, ANKS3, ANP32E, ANTKMT, ANXA11, ANXA5, AP1G1, AP1S3, AP2M1, AP2S1, AP3B1, AP3D1, AP3S2, AP5S1, AP5Z1, APBA3, APH1A, APPBP2, AQR, ARCN1, ARF1, ARF3, ARF4, ARFGAP1, ARFGAP3, ARFGEF2, ARFIP2, ARFRP1, ARHGAP1, ARHGAP12, ARHGAP35, ARHGEF1, ARHGEF10, ARHGEF19, ARID1A, ARID1B, ARIH1, ARL1, ARL14EP, ARL2BP, ARL4A, ARL5A, ARL5B, ARL6IP4, ARPC3, ARPC4, ARPP19, ARV1, ASAH2B, ASAP1, ASCC3, ASH2L, ASPSCR1, ASXL1, ATAD3A, ATF2, ATF4, ATF7, ATF7IP, ATG4C, ATL2, ATL3, ATM, ATP13A2, ATP1A1, ATP6V0A2, ATP6V0B, ATP6V1F, ATP6V1G1, ATP8B1, ATR, ATXN2, AUP1, AURKAIP1, AURKB, AZIN1, B3GAT3, B4GALT7, BABAM1, BAG3, BAG4, BAG6, BANP, BAZ1B, BAZ2B, BBC3, BCAP29, BCAS2, BCAS3, BCAS4, BCAT1, BCAT2, BCL6, BCLAF1, BET1, BET1L, BHLHE40, BICD2, BIVM, BKGD, BLOC1S3, BLOC1S4, BLOC1S6, BNIP1, BOD1, BOLA3, BPGM, BRD2, BRD9, BRF2, BRIX1, BRPF3, BRWD1, BST2, BTBD10, BTN3A1, BTN3A3, BUB1B, BUB3, BUD13, BYSL, C10orf88, C11orf24, C11orf58, C15orf40, C15orf61, C16orf46, C16orf95, C19orf53, C19orf81, C1orf116, C1orf159, C1orf198, C1orf35, C22orf39, C4orf46, C5orf24, C5orf34, C6orf132, C6orf62, C6orf89, C8orf76, CACYBP, CAD, CALM1, CALU, CAMKK2, CAMTA1, CAND1, CAPN10, CAPN7, CAPNS1, CAPZA2, CARM1, CARS1, CBLL1, CBR4, CBX1, CBX8, CCAR2, CCDC117, CCDC12, CCDC126, CCDC146, CCDC174, CCDC28A, CCDC47, CCDC59, CCDC6, CCDC71L, CCDC77, CCDC82, CCDC90B, CCDC97, CCNC, CCND3, CCNH, CCNI, CCNL1, CCP110, CCT6B, CCT8, CD2AP, CD320, CD47, CD63, CD83, CDC123, CDC27, CDC34, CDC40, CDC5L, CDC73, CDCA5, CDK11A, CDK11B, CDK12, CDK19, CDK2AP2, CDK4, CDK5, CDK5RAP1, CDK5RAP3, CDK8, CDKAL1, CDKL3, CDKN2C, CDR2, CDR2L, CDT1, CEBPG, CENPA, CENPO, CENPP, CENPT, CENPU, CEP170, CEP350, CEP44, CEP57L1, CEP95, CEP97, CERT1, CFL1, CHAC2, CHAF1A, CHCHD2, CHCHD3, CHCHD4, CHD7, CHD9, CHEK1, CHEK2, CHFR, CHIC2, CHMP2A, CHMP4B, CHMP7, CHP1, CHPF2, CHRAC1, CHRNB1, CHTOP, CIB1, CIRBP, CISD1, CKS1B, CLCC1, CLCN7, CLEC11A, CLIC2, CLINT1, CLK3, CLN6, CLNS1A, CLP1, CLPB, CLPP, CLPTM1, CLPTM1L, CLTC, CMBL, CMPK1, CMTR1, CNIH4, CNN2, CNOT1, CNOT12, CNOT2, CNOT4, CNOT8, CNPY2, CNPY3, CNST, CNTRL, COA1, COA6, COA7, COASY, COG2, COG7, COL6A1, COLGALT1, COMMD3, COMMD6, COMMD9, COMTD1, COPB1, COPB2, COPE, COPG1, COPS4, COPS6, COPS7A, COPS7B, COPZ1, COQ10A, COQ10B, COQ2, COQ9, COX11, COX14, COX17, COX18, COX4I1, COX7A2, COX7B, COX7C, CPAP, CPQ, CPSF1, CPSF4, CRADD, CREB3, CREBL2, CREBZF, CREG1, CRELD1, CRLS1, CRYZL1, CSDE1, CSF1R, CSNK1D, CSNK1G2, CSRNP2, CSTF1, CSTF2T, CSTF3, CTDNEP1, CTDSPL, CTNNB1, CTNS, CTR9, CTSF, CTSZ, CTU1, CTXN1, CUEDC2, CUL5, CUTA, CUX1, CWC22, CWC25, CXXC5, CYB561, CYCS, CYP20A1, CYP51A1, DAB2, DAD1, DAP, DARS1, DARS2, DAZAP1, DBR1, DCAF16, DCAF6, DCAKD, DCLRE1C, DCP1A, DCTN2, DCTN4, DDA1, DDB1, DDIT4, DDX18, DDX19A, DDX21, DDX23, DDX31, DDX39A, DDX39B, DDX41, DDX46, DDX50, DDX55, DDX59, DEDD2, DEGS1, DENR, DEPDC7, DERL1, DERL3, DESI2, DFFA, DGCR2, DGCR6L, DGUOK, DHCR24, DHDDS, DHRS13, DHX30, DHX33, DHX40, DHX8, DIABLO, DIAPH1, DIDO1, DIMT1, DLGAP4, DLL3, DMXL1, DNAAF10, DNAAF2, DNAH14, DNAJA3, DNAJB12, DNAJB4, DNAJB6, DNAJC1, DNAJC10, DNAJC11, DNAJC12, DNAJC16, DNAJC17, DNAJC2, DNAJC25, DNLZ, DNM1, DNM1L, DNM2, DNPH1, DONSON, DPAGT1, DPH2, DPH5, DPH7, DPM2, DPM3, DPP6, DPP8, DRC8, DSN1, DSTYK, DTYMK, DUS3L, DUS4L, DUSP1, DUSP10, DUSP11, DUSP22, DUSP23, DXO, DYM, DYNC1H1, DYNC1I2, DYNC1LI2, DYNC2I1, DYNC2I2, DYNC2LI1, DYRK1A, DYRK3, E2F6, EARS2, EBNA1BP2, ECD, ECHS1, ECI2, EDC3, EDEM3, EDRF1, EEA1, EEF1B2, EEF1D, EEF1G, EEF2, EFCAB14, EFHC1, EGLN2, EHD1, EIF1AD, EIF1B, EIF2A, EIF2AK1, EIF2AK3, EIF2B3, EIF2B4, EIF2B5, EIF2D, EIF2S2, EIF3A, EIF3B, EIF3G, EIF3K, EIF3M, EIF4A3, EIF4B, EIF4E2, EIF4EBP1, EIF4H, EIF5, EIF5A, EIF5B, EIF6, ELK4, ELP2, ELP6, EMD, EMILIN1, ENDOD1, ENOX2, ENSA, ENTPD4, ENY2, EPAS1, EPC1, EPHB4, EPHX2, EPM2AIP1, EPRS1, ERAL1, ERAP1, ERCC1, ERGIC2, ERH, ERI1, ERI2, ERI3, ERLEC1, ERMARD, ERP44, ERRFI1, ESCO1, ESYT2, ETF1, ETFA, ETFB, EVA1B, EVI5, EXO1, EXOC2, EXOC4, EXOSC1, EXOSC4, EXOSC7, EZH2, EZR, F8, FADS1, FAF1, FAH, FAM111A, FAM114A2, FAM133B, FAM161A, FAM168B, FAM193A, FAM20B, FAM20C, FAM3C, FAM76A, FANCA, FASN, FASTK, FASTKD1, FAT1, FBXO22, FBXO28, FBXO4, FBXO42, FBXW11, FCHSD2, FDPS, FEM1A, FEM1C, FEN1, FER, FGFBP3, FGFR1OP2, FHIT, FHL2, FICD, FIRRM, FIS1, FKBP14, FKBP15, FKBP5, FKBP7, FKBP8, FN1, FNBP1, FNDC3B, FNTA, FNTB, FOS, FOSB, FOXK1, FOXK2, FOXRED1, FRG1, FSCN1, FSD1, FTH1, FTL, FTSJ1, FUS, FXR1, FYTTD1, G2E3, G6PC3, GABARAP, GALK2, GALM, GALNT2, GALNT5, GALNT7, GANAB, GAPVD1, GAR1, GART, GATAD1, GATAD2A, GBA1, GBF1, GCC2, GCFC2, GCLM, GDI2, GEMIN8, GFPT1, GGA1, GGA2, GGA3, GGCX, GLG1, GLI4, GLO1, GMCL1, GMPPA, GMPR2, GNA12, GNB2, GNB4, GNG5, GNL1, GNL2, GNL3, GOLGA1, GOLGA3, GOLGA4, GOLGA5, GOLGB1, GOLPH3, GOLT1B, GOPC, GORAB, GORASP1, GORASP2, GOSR1, GOSR2, GOT2, GPANK1, GPATCH3, GPATCH4, GPBP1, GPBP1L1, GPD1L, GPI, GPKOW, GPR108, GPR137, GPR176, GPR180, GPSM2, GPT2, GRWD1, GSK3A, GSPT1, GTF2A1, GTF2A2, GTF2B, GTF3A, GTF3C2, GTF3C4, GTF3C5, GTF3C6, GTPBP10, GTPBP3, GTPBP4, GUK1, GUSB, GXYLT2, H4C3, HACL2, HAGH, HARBI1, HBP1, HCFC1R1, HDAC8, HEATR5A, HELQ, HEMK1, HEMK2, HERC1, HERPUD1, HES1, HES4, HEXIM2, HIGD2A, HILPDA, HINT3, HIPK1, HIRA, HLCS, HLTF, HM13, HMGA1, HMGB2, HMGN2, HMGXB3, HMGXB4, HMOX2, HNRNPA3, HNRNPDL, HNRNPF, HNRNPH3, HNRNPK, HNRNPR, HNRNPUL1, HOMER1, HOXB9, HPN, HPS5, HSBP1, HSD17B12, HSDL2, HSP90AA1, HSP90AB1, HSPA13, HSPA4, HSPA9, HSPH1, HTATSF1, HTRA3, HUS1, HUWE1, IARS1, IBTK, ICMT, ID4, IDH3G, IER3, IER5, IER5L, IFRD1, IFRD2, IFT46, IFT56, IFT74, IFTAP, IGF2BP3, IKBIP, IL15RA, IL1R1, ILF2, IMMP2L, IMP4, IMPA2, IMPACT, ING3, INO80, INO80C, INSIG1, INSR, IPO7, IREB2, IRF1, IRF2BP1, IRF2BP2, ISOC2, IST1, ITCH, ITFG2, ITGAE, ITGB1, ITGB3BP, ITPR1, JAGN1, JAK1, JARID2, JMJD1C, JMJD4, JMJD6, JMY, JOSD1, JOSD2, JTB, KAT5, KAT6B, KATNA1, KATNBL1, KAZALD1, KCNJ16, KCTD10, KCTD14, KCTD20, KCTD5, KDELR1, KDELR2, KDELR3, KDM1A, KHDRBS1, KIAA1191, KIAA1217, KIAA2013, KICS2, KIF13A, KIF20A, KIF2A, KIF2C, KIFC1, KIN, KLC1, KLF10, KLHDC10, KLHDC3, KLHL12, KLHL18, KLHL22, KLHL24, KRAS, KRR1, KTI12, L3HYPDH, LAMP1, LAMTOR2, LAPTM4A, LAPTM5, LARP1, LARP1B, LARS1, LBR, LCA5L, LCORL, LEMD2, LEO1, LETM1, LHFPL2, LHPP, LIG1, LIMK1, LIN37, LITAF, LMAN1, LMAN2, LMNA, LMNB1, LONP1, LPCAT1, LPIN2, LPIN3, LRRC28, LRRC47, LRRC59, LRRFIP1, LRWD1, LSM10, LSM14A, LSM2, LSM3, LSM7, LTA4H, LTAP1, LTN1, LTV1, LUC7L, LYRM4, LYSMD1, LYSMD3, M6PR, MACROD1, MAD1L1, MAD2L1, MAD2L1BP, MAF1, MAGEF1, MAGEH1, MAGIX, MAGOHB, MAK16, MAN1A1, MANBAL, MANSC1, MAP1LC3B2, MAP2K2, MAP2K3, MAP2K7, MAP4, MAPK13, MAPK14, MAPK6, MAPK7, MAPK8, MAPKAPK3, MAPKAPK5, MATR3, MAU2, MAX, MBD4, MBOAT1, MBOAT7, MBTPS1, MCM4, MCOLN1, MCRS1, MCTS1, MCUR1, MDH2, MDM4, MEAF6, MED1, MED11, MED13L, MED15, MED24, MED27, MED8, MEF2A, MEN1, METTL1, METTL21A, METTL23, METTL25B, METTL2B, METTL3, METTL5, METTL8, MEX3C, MFAP1, MFN1, MFN2, MFSD11, MFSD8, MGA, MGAT1, MGRN1, MGST3, MIA3, MIB1, MIB2, MICU2, MIDN, MIMS1, MKNK2, MKRN1, MKRN2, MLEC, MLF1, MLST8, MLXIP, MMAB, MMADHC, MMP17, MMS22L, MOB1A, MOGS, MORC2, MORF4L1, MPC1, MPDU1, MPHOSPH10, MPHOSPH6, MPP1, MPZL1, MRM1, MRPL1, MRPL11, MRPL14, MRPL15, MRPL16, MRPL17, MRPL20, MRPL23, MRPL24, MRPL27, MRPL3, MRPL33, MRPL36, MRPL4, MRPL40, MRPL42, MRPL48, MRPL50, MRPL54, MRPL55, MRPS10, MRPS15, MRPS22, MRPS24, MRPS28, MRPS33, MRPS6, MSL1, MSTO1, MTCH1, MTFR1L, MTG1, MTHFD2, MTMR9, MTR, MTRES1, MUTYH, MVB12A, MXD4, MYADM, MYC, MYEOV, MYL12B, MYL6B, MYNN, MZT2B, N4BP2L2, NAA25, NAA35, NAB2, NABP2, NACA, NAGK, NAGLU, NAIF1, NAMPT, NANP, NANS, NARF, NAT9, NAV2, NBEAL1, NBN, NCAPD3, NCAPG2, NCDN, NCLN, NCOA3, NCOA4, NCSTN, NDC1, NDUFA1, NDUFA11, NDUFA5, NDUFB10, NDUFB11, NDUFB7, NDUFC1, NDUFS3, NDUFS7, NDUFV2, NECAP2, NEK2, NEK3, NELFE, NEURL2, NFE2L1, NFIA, NFIX, NFKB2, NFYC, NICN1, NIP7, NIPSNAP3A, NKIRAS1, NKIRAS2, NKTR, NLE1, NLRP1, NMD3, NME1, NME2, NME6, NME7, NMNAT1, NMT1, NOAZFP, NOL11, NOL7, NOL9, NOLC1, NOM1, NOP58, NPC1, NPHP4, NPM1, NPRL2, NPTN, NR1D2, NR1H2, NR2F2, NR4A2, NRAS, NRBF2, NRBP1, NSD1, NSRP1, NSUN2, NSUN4, NT5DC1, NT5DC2, NTHL1, NUAK2, NUB1, NUBP1, NUBP2, NUCB1, NUCB2, NUCLEOLIN, NUDCD3, NUDT18, NUDT8, NUDT9, NUF2, NUFIP2, NUP133, NUP153, NUP205, NUP54, NUS1, NUTF2, NVL, OCEL1, ODC1, ODF2, OGFOD2, OGFOD3, OGG1, OGT, OLA1, OPA3, ORC3, ORMDL3, OSBP, OSBPL2, OSBPL9, OST4, OSTC, OSTM1, OTUD4, OTUD5, OXA1L, P4HA1, P4HA2, P4HB, PA2G4, PABPC1, PABPC4, PACC1, PAF1, PAFAH1B2, PAICS, PAIP1, PANK3, PAPOLA, PAPSS1, PAQR7, PARK7, PARL, PARN, PARP1, PARP12, PARPBP, PCBD2, PCBP2, PCM1, PCNP, PDAP1, PDCD10, PDCD2, PDCL, PDE12, PDHA1, PDIA5, PDRG1, PDS5A, PDSS2, PDXDC1, PDXK, PEAK1, PEBP4, PEDS1, PELO, PEMT, PEX10, PEX26, PFDN5, PFDN6, PGBD1, PGD, PGM2L1, PGP, PGRMC2, PHACTR4, PHB1, PHF12, PHF13, PHF23, PHKB, PHLDB1, PHPT1, PI4K2B, PIBF1, PICK1, PIGO, PIGP, PIGU, PIGV, PIGW, PIM3, PIP4K2A, PITX1, PJA2, PLAGL1, PLEKHA1, PLEKHA3, PLEKHJ1, PLIN3, PLOD3, PMAIP1, PMPCB, PNISR, PNKD, PNPLA6, POC1A, POC5, POFUT1, POFUT2, POFUT4, POGK, POLDIP3, POLE, POLE4, POLG, POLH, POLR1H, POLR2C, POLR2E, POLR3A, POLR3B, POLR3C, POMGNT2, POP7, POT1, PPA1, PPCDC, PPIB, PPIF, PPIG, PPIH, PPIL1, PPIL4, PPM1B, PPP1CB, PPP1R10, PPP1R11, PPP1R12C, PPP1R13L, PPP1R14B, PPP1R14C, PPP1R15A, PPP1R15B, PPP1R2, PPP1R7, PPP2R5B, PPP3CB, PPP6C, PPRC1, PRCC, PRDX1, PRDX5, PRELID2, PREPL, PREX1, PRICKLE3, PRIM1, PRKAA1, PRKAB1, PRKAG1, PRKAG2, PRKAR1B, PRKCA, PRKCI, PRKCZ, PRKRA, PRMT1, PRMT7, PRPF3, PRPF31, PRPF38B, PRPF40A, PRPF6, PRPSAP1, PRR14L, PRRC1, PRRC2C, PRSS16, PRTFDC1, PSMA1, PSMA5, PSMB1, PSMB2, PSMB7, PSMC2, PSMC3, PSMC4, PSMC5, PSMD10, PSMD11, PSMD14, PSMD3, PSMD4, PSMD8, PSME3, PSMG2, PSRC1, PTBP1, PTDSS2, PTGES3, PTOV1, PTP4A2, PTPMT1, PTPN1, PTPN12, PTPN4, PTPRF, PTRH2, PTRHD1, PUF60, PUM1, PURB, PXN, PYCR1, PYGB, QRICH1, QTGAL, R3HCC1, RAB10, RAB11A, RAB11B, RAB14, RAB18, RAB1A, RAB1B, RAB2A, RAB33B, RAB3GAP2, RAB4A, RAB5B, RAB5C, RAB6A, RABAC1, RABEPK, RABGGTA, RABL3, RAC3, RAD18, RAD23B, RAD50, RAD51, RAD51C, RAD51D, RAD54L, RAI14, RALBP1, RANBP2, RANBP9, RANGAP1, RARA, RARG, RARS1, RAVER1, RBAK-RBAKDN, RBBP5, RBCK1, RBFOX2, RBL1, RBM14, RBM25, RBM27, RBM28, RBM3, RBM33, RBM34, RBM39, RBM4B, RBM6, RBM7, RBM8A, RC3H2, RCC1, RCL1, RCN3, RCOR1, RDH14, REPIN1, RER1, RETSAT, REXO2, RFC1, RFC2, RFC3, RFC4, RFC5, RFWD3, RFX1, RGN, RGS19, RHEB, RHOF, RHOQ, RHOT2, RING1, RINT1, RIOK2, RMND5B, RNASEH2A, RNASEH2C, RNF138, RNF145, RNF166, RNF167, RNF216, RNF220, RNF41, RNF7, RNPS1, RPA2, RPGRIP1L, RPIA, RPL10A, RPL11, RPL12, RPL14, RPL18A, RPL22, RPL23, RPL23A, RPL26, RPL27, RPL27A, RPL31, RPL32, RPL36, RPL37, RPL37A, RPL41, RPL5, RPL6, RPL7, RPL7A, RPL7L1, RPL8, RPLP2, RPN1, RPP25, RPP38, RPP40, RPRD1B, RPS11, RPS12, RPS13, RPS14, RPS15, RPS18, RPS19, RPS2, RPS20, RPS26, RPS27, RPS3A, RPS6, RPS7, RPS8, RPS9, RPSA, RRAGA, RRBP1, RRM1, RRM2, RRN3, RRP1, RRP36, RRP8, RSAD1, RSBN1, RSPH3, RTN2, RUFY2, RUNX1, RUSF1, RWDD2A, RXRB, RYBP, S100A11, S100A6, S100PBP, SAE1, SAMD8, SAR1A, SART1, SBDS, SCAF1, SCAF11, SCAMP2, SCAMP3, SCAND1, SCAP, SCFD1, SCFD2, SCRN3, SCYL1, SDCCAG8, SDF2, SDHAF1, SEC13, SEC14L1, SEC22A, SEC23A, SEC23IP, SEC24A, SEC24C, SEC24D, SEC31A, SEC61A1, SEC61B, SEC61G, SECISBP2, SEH1L, SEL1L3, SEMA7A, SENP5, SERBP1, SERPINH1, SERTAD2, SESN2, SET, SETMAR, SF1, SF3A3, SF3B1, SF3B2, SF3B3, SF3B5, SFPQ, SFSWAP, SFT2D2, SFXN1, SFXN4, SGTA, SH3BGRL3, SH3YL1, SHARPIN, SHKBP1, SHPRH, SIAH2, SIKE1, SIL1, SIPA1L3, SIRT2, SKA3, SKI, SKIC3, SLBP, SLC10A7, SLC11A2, SLC12A4, SLC16A1, SLC17A5, SLC19A1, SLC1A4, SLC1A5, SLC25A1, SLC25A13, SLC25A16, SLC25A19, SLC25A20, SLC25A32, SLC25A33, SLC25A37, SLC25A38, SLC25A4, SLC25A40, SLC25A51, SLC26A2, SLC27A5, SLC2A1, SLC30A5, SLC30A6, SLC31A2, SLC33A1, SLC33A2, SLC35A1, SLC35A2, SLC35A3, SLC35B4, SLC35D4, SLC35E1, SLC37A3, SLC38A1, SLC38A2, SLC38A9, SLC39A11, SLC39A13, SLC39A14, SLC3A2, SLC43A1, SLC43A3, SLC50A1, SLC52A2, SLTM, SMAD3, SMAP1, SMARCA4, SMARCA5, SMARCAD1, SMARCC1, SMARCD1, SMARCD2, SMC1A, SMDT1, SMIM12, SMIM13, SMIM14, SMIM20, SMPD2, SMTN, SMYD5, SNAP23, SNAP29, SNAPC3, SNAPIN, SND1, SNF8, SNRNP35, SNRNP70, SNRPA1, SNRPB2, SNRPC, SNRPD1, SNRPE, SNRPG, SNX16, SNX18, SNX27, SNX3, SNX5, SNX8, SOCS1, SP2, SPAG4, SPAST, SPATS2, SPC25, SPCS1, SPDL1, SPEN, SPG21, SPG7, SPNS1, SPRTN, SPRYD3, SPRYD4, SPTLC1, SPTY2D1, SQSTM1, SRA1, SRD5A3, SREK1, SRM, SRP19, SRP54, SRP68, SRP72, SRPRB, SRRM1, SRRT, SRSF1, SRSF10, SRSF6, SS18, SSBP1, SSR1, SSR3, SSU72, ST14, ST3GAL2, ST3GAL3, ST3GAL5, ST7L, STAG1, STAM2, STAP2, STARD7, STAT1, STAT2, STAU1, STING1, STIP1, STK25, STRADB, STRIP1, STRN, STT3A, STT3B, STX10, STX11, STX2, STX4, STX5, STXBP2, SUCLG1, SUCO, SUGT1, SUMF1, SUPT3H, SUPT5H, SUPT7L, SUPV3L1, SYMPK, SYNC, SYTL3, TAB2, TAF12, TAF13, TAF1B, TAF7, TAF8, TANGO2, TAOK2, TAOK3, TARBP2, TARDBP, TARS1, TARS2, TARS3, TBC1D15, TBC1D2, TBC1D22A, TBC1D23, TBC1D5, TBCB, TBL2, TBL3, TBPL1, TCEA2, TCEA3, TCERG1, TCF12, TCF3, TCFL5, TCIRG1, TDG, TECR, TERF2, TES, TET1, TFAP4, TFEB, TFG, TGDS, TGFBR1, TGOLN2, THADA, THAP1, THAP11, THAP5, THG1L, THNSL1, THOC1, THOC5, THRAP3, THUMPD3, TICAM1, TIMM10, TIMM13, TIMM17A, TIMM22, TIMMDC1, TINF2, TIPIN, TIPRL, TJP1, TLCD1, TM9SF1, TM9SF2, TM9SF3, TM9SF4, TMA16, TMCO1, TMED1, TMED10, TMED2, TMED3, TMED9, TMEM101, TMEM109, TMEM11, TMEM115, TMEM126A, TMEM127, TMEM129, TMEM138, TMEM147, TMEM158, TMEM160, TMEM161A, TMEM165, TMEM167A, TMEM167B, TMEM168, TMEM18, TMEM181, TMEM185B, TMEM186, TMEM209, TMEM214, TMEM219, TMEM222, TMEM242, TMEM243, TMEM245, TMEM248, TMEM259, TMEM39A, TMEM45A, TMEM60, TMEM62, TMEM64, TMEM87A, TMEM87B, TMF1, TMSB10, TMTC3, TMUB1, TNFAIP1, TNFAIP8, TNPO2, TNPO3, TNRC6A, TOLLIP, TOMM5, TONSL, TOP1MT, TOP6BL, TOR1A, TOR1AIP1, TOR1AIP2, TOR2A, TP53I13, TPD52, TPD52L2, TPGS1, TPGS2, TPM3, TPRKB, TPX2, TRA2A, TRAF6, TRAF7, TRAM1, TRAPPC10, TRAPPC12, TRAPPC2, TRAPPC3, TRAPPC5, TRIB2, TRIM24, TRIM27, TRIM33, TRIM37, TRIM44, TRIM56, TRIM7, TRIO, TRIP10, TRIP11, TRIP4, TRIP6, TRIQK, TRMT10A, TRMT2A, TRNT1, TRPC4AP, TSEN15, TSG101, TSLIG2, TSLIG3A, TSN, TSPAN13, TSR2, TSSC4, TTC32, TTC33, TTK, TTLL12, TTLL5, TUBA1B, TUBA1C, TUBB, TUBB4B, TUBGCP5, TUFM, TVP23B, TXLNA, TXN, TXNDC5, TXNDC9, TXNL4B, TXNRD1, TXNRD2, TYK2, TYW5, U2AF1, U2AF2, UAP1, UBAC1, UBALD1, UBAP2, UBAP2L, UBC, UBE2D2, UBE2D3, UBE2D4, UBE2G2, UBE2H, UBE2I, UBE2J1, UBE2J2, UBE2Q2, UBE2V1, UBE2V2, UBE2Z, UBIAD1, UBP1, UBR4, UBXN2A, UBXN4, UBXN6, UCHL5, UCKL1, UFC1, UFL1, UFM1, UFSP2, UGGT1, UHRF2, UNC50, UPF3A, UPF3B, UQCC4, UQCR10, UQCRC2, UQCRH, USE1, USO1, USP14, USP3, USP31, USP39, USP47, USP48, USP5, UTP14A, UTP18, UTP3, VAMP4, VAMP7, VAPA, VARS1, VASP, VCPKMT, VDAC3, VEZT, VPS13D, VPS37B, VPS45, VPS51, VRK1, VTA1, VTI1B, WASF2, WASL, WBP2, WDR1, WDR12, WDR18, WDR27, WDR36, WDR4, WDR43, WDR5B, WDR6, WDR73, WDR74, WDR75, WDR77, WDTC1, WIZ, WRNIP1, WSB1, WTAP, XBP1, XIAP, XPO6, XPOT, XRCC2, XRN2, XRRA1, XTBD1, XXYLT1, XYLB, YBEY, YBX1, YIF1A, YIPF2, YIPF3, YIPF6, YKT6, YTHDF1, YTHDF2, YWHAG, ZBED1, ZBED11, ZBED8L, ZBTB33, ZBTB35, ZBTB38, ZBTB40, ZBTB9, ZC3H11A, ZC3H15, ZC3H4, ZC3H7A, ZC3HAV1, ZC3HC1, ZCCHC17, ZCCHC4, ZCCHC7, ZCCHC8, ZDHHC14, ZDHHC5, ZDHHC7, ZEB2, ZFC3H1, ZFP64, ZFP90, ZFP91, ZFR, ZFTRAF1, ZFYVE1, ZKSCAN1, ZMPSTE24, ZMYM4, ZMYND8, ZNF133, ZNF136, ZNF181, ZNF184, ZNF200, ZNF226, ZNF227, ZNF239, ZNF25, ZNF251, ZNF260, ZNF263, ZNF268, ZNF274, ZNF277, ZNF280D, ZNF292, ZNF3, ZNF317, ZNF32, ZNF331, ZNF346, ZNF354A, ZNF354B, ZNF37A, ZNF394, ZNF398, ZNF414, ZNF420, ZNF444, ZNF446, ZNF451, ZNF473, ZNF48, ZNF485, ZNF487, ZNF511, ZNF580, ZNF581, ZNF583, ZNF586, ZNF587, ZNF593, ZNF598, ZNF608, ZNF644, ZNF668, ZNF691, ZNF706, ZNF717, ZNF749, ZNF75A, ZNF76, ZNF766, ZNF780A, ZNF786, ZNF787, ZNF789, ZNF821, ZNF846, ZNFX1, ZNHIT3, ZNHIT6, ZRANB1, ZSCAN21, ZSCAN5A, ZSCAN9, ZW10, ZWILCH, ZZZ3
